Paper: PMC11128929 (part 2 of 2)
Source: Rummagene, which extracts columns of genes from supplementary tables. Genes are given as human symbols even where the study used another organism, and not in the table's order.

Column: mmc1.xlsx-GSE_26886_DEGs_EAC-Gene_Symbol
Genes (1838): A1CF, A2M, A2ML1, A4GNT, AADAC, ABCC3, ABCC6, ABHD14A, ABHD14A-ACY1, ABHD2, ABLIM3, ABTB3, ACAD11, ACBD5, ACER1, ACKR4, ACOT13, ACOT9, ACP3, ACSL5, ACSM3, ACTA2, ACTC1, ACTG2, ACVR1, ACVR1C, ADA2, ADAM28, ADAMDEC1, ADAMTSL4, ADGRF1, ADGRF4, ADGRF5, ADGRG2, ADGRG7, ADGRL3, ADH1A, ADH1B, ADH1C, ADH4, ADH6, ADH7, ADK, ADM, ADPRS, ADRA2A, ADRB2, ADTRP, AFG2B, AGMAT, AGR2, AGR3, AGT, AHCYL2, AHNAK2, AHR, AIF1L, AJUBA, AKAP19, AKIP1, AKR1B10, AKR1C3, AKR7A3, AKTIP, ALCAM, ALDH18A1, ALDH1A1, ALDH1A3, ALDH3A1, ALDH3B2, ALDH9A1, ALDOB, ALDOC, ALOX12, ALOX12B, ALOX15B, ALS2CL, AMOTL2, AMPD1, ANG, ANGPTL4, ANKMY2, ANKRD13A, ANKRD20A1, ANKRD35, ANKRD36B, ANKRD37, ANKRD40CL, ANKRD6, ANKRD65, ANO5, ANPEP, ANTXR2, ANXA1, ANXA10, ANXA13, ANXA4, ANXA8, ANXA9, AOC1, AOC3, AP2B1, APOBEC1, APP, AQP11, AQP3, AQP5, ARFGEF3, ARFIP2, ARG2, ARHGAP10, ARHGAP12, ARHGAP18, ARHGAP21, ARHGAP32, ARHGAP42, ARHGEF26, ARHGEF4, ARHGEF5, ARK2N, ARL14, ARL4C, ARL4D, ARL8B, ARLN, ARMCX3, ARPC1B, ARRDC3, ARRDC4, ARSF, ARSL, ARX, ASAP2, ASCC2, ASL, ASPHD2, ASPN, ASRGL1, ASS1, ATF7IP2, ATG9B, ATOSA, ATP10D, ATP11B, ATP12A, ATP13A4, ATP2A3, ATP2B1, ATP2C2, ATP6V0A4, ATP6V1C2, ATP7B, ATP8B1, AXDND1, AZGP1, B3GALT5, B3GNT8, BACE2, BAG3, BAIAP2, BAMBI, BBOX1, BCAS1, BCKDHA, BCL11A, BCL2L15, BCO1, BCO2, BDKRB1, BDKRB2, BEX2, BEX3, BEX4, BFAR, BHLHE40, BHLHE41, BICD2, BICDL2, BIRC3, BKGD, BLVRA, BLVRB, BMAL2, BMP2, BMP4, BNC1, BNIP3, BNIPL, BOK, BPIFB1, BTAF1, BTBD10, BTBD3, BTNL8, C11orf24, C11orf96, C12orf56, C12orf75, C15orf62, C16orf89, C1orf115, C1orf116, C21orf91, C2CD4A, C3orf70, C3orf80, C4BPB, C6orf132, C6orf58, C9orf152, CA12, CA2, CA9, CAB39L, CADPS2, CALB2, CALML3, CALML4, CALML5, CALR, CAMK1D, CAMSAP1, CAPG, CAPN13, CAPN14, CAPN8, CAPN9, CAPNS2, CASP6, CASP7, CASTOR1, CATSPERB, CBLB, CBR3, CBX1, CCDC68, CCDC9B, CCL11, CCL14, CCL15, CCL2, CCL28, CCN2, CCNG1, CCNYL1, CCPG1, CCRL2, CD109, CD164, CD1A, CD1C, CD1E, CD207, CD302, CDA, CDC14B, CDC42BPA, CDC42EP5, CDC42SE2, CDCA4, CDH17, CDHR2, CDHR5, CDK5R1, CDK7, CDKN2B, CDR2, CEACAM7, CELSR2, CEMIP2, CENPC, CENPV, CEP15, CEP290, CEP76, CERS2, CERS3, CERS4, CERS6, CES1, CETN3, CFAP20DC, CFAP36, CFI, CFTR, CGN, CGNL1, CH25H, CHAC1, CHCHD10, CHGA, CHI3L1, CHKA, CHL1, CHN2, CHP2, CHRFAM7A, CHRM3, CHST5, CIAO2A, CIDEC, CIMAP2, CITED2, CLCA1, CLCA2, CLCA4, CLDN1, CLDN18, CLDN2, CLDN23, CLDN3, CLDN8, CLEC10A, CLEC2B, CLGN, CLIC3, CLIC6, CLIP4, CLMN, CLPX, CLRN3, CLTB, CMBL, CMTM4, CMTM8, CNDP1, CNEP1R1, CNFN, CNN1, CNN3, CNNM3, CNST, CNTN3, COL15A1, COL1A2, COL3A1, COL4A1, COL4A2, COL5A1, COL5A2, COL6A3, COL7A1, COPG1, COTL1, COXFA4L2, CPA3, CPA4, CPD, CPED1, CPNE2, CPPED1, CPQ, CPS1, CRABP2, CRACD, CRACR2B, CRCT1, CREB3L1, CRIM1, CRIP1, CRIPTO, CRISP2, CRISP3, CRISPLD1, CRISPLD2, CRLS1, CRNN, CROT, CRYAB, CRYBG2, CRYZ, CSK, CSRP2, CST6, CSTA, CSTB, CT83, CTHRC1, CTPS1, CTSE, CTSH, CTSO, CTSS, CTSV, CTTNBP2, CTTNBP2NL, CUL4B, CWH43, CXCL1, CXCL3, CXCR2, CYB5R2, CYBRD1, CYP11A1, CYP2E1, CYP2J2, CYP2S1, CYP3A5, CYP4B1, CYP4X1, CYP7B1, CYSRT1, CYSTM1, CYTIP, D2HGDH, DAAM1, DAB2, DACH1, DACT1, DAP, DAPK1, DAPL1, DAPP1, DAZ1, DBNL, DCDC2, DCN, DCTN3, DDB2, DDC, DDI2, DDIT4, DDX17, DDX3Y, DDX60, DEFA5, DEFA6, DEFB1, DEFB4A, DENND2C, DGAT2, DGKA, DGKD, DHRS1, DIO2, DIPK1A, DISP1, DKK1, DKK4, DMBT1, DMKN, DMXL2, DNAJB1, DNAJB14, DNAJB2, DNAJB6, DNAJC10, DNAJC12, DNAJC22, DNAJC3, DNAJC5, DNM3, DNMBP, DOCK3, DOCK5, DOCK9, DPP4, DPT, DPYSL2, DRAM1, DSC2, DSC3, DSG1, DSG2, DSG3, DSP, DTX4, DUOX1, DUOXA1, DUSP11, DUSP14, DUSP22, DUSP4, DUSP5, DUSP6, DUSP7, DYNLT2B, DYNLT3, ECM1, EDEM3, EDN2, EDNRB, EEIG2, EFNA5, EFNB2, EFS, EGFL6, EHD3, EIF1AY, EIF2B4, EIF4A3, ELAPOR1, ELMO2, ELOVL4, EMP1, EMP2, ENC1, ENDOD1, ENDOU, ENPP2, ENPP4, EPB41L3, EPB41L4B, EPCAM, EPDR1, EPHA2, EPHX3, EPN3, EPS8, EPS8L1, EPS8L3, EREG, ERLN, ERO1A, ERO1B, ESPL1, ESRRG, ETF1, ETNK1, EVA1C, EVL, EVPL, EVPLL, EXOC6, EXTL2, EYA2, EZH2, F13A1, F2RL1, F3, F5, FA2H, FABP1, FABP5, FAM107B, FAM110A, FAM110C, FAM13A, FAM169A, FAM171A1, FAM174A, FAM174B, FAM219B, FAR2, FARP1, FAT1, FAT2, FBLIM1, FBN1, FBP1, FBP2, FBXL16, FBXO34, FBXW11, FCER1A, FCGBP, FCGRT, FDXR, FEM1B, FERMT2, FGD4, FGF13, FGFBP1, FGFR3, FHL1, FHL2, FILIP1L, FJX1, FKBP11, FKBPL, FLG, FLRT3, FMNL2, FMO1, FMO2, FMO5, FMOD, FN1, FNBP1, FNDC3B, FNDC4, FNIP2, FOLR1, FOS, FOXA2, FOXA3, FOXC1, FOXD1, FOXE1, FOXF1, FOXF2, FOXN1, FOXQ1, FREM2, FRMD3, FRMD6, FUCA1, FUCA2, FUT4, FUT8, FUT9, FYN, FZD10, FZD3, FZD5, FZD7, GABRE, GABRP, GADD45B, GALC, GALK2, GALM, GALNT10, GALNT11, GALNT14, GALNT4, GALNT6, GALNT7, GARRE1, GAS2, GAS2L3, GAS7, GASK1B, GATA6, GBP3, GBP6, GC, GCG, GCHFR, GCNT1, GCNT3, GDA, GDE1, GFOD1, GFOD2, GFPT1, GGTA1, GHR, GID4, GID8, GIMAP2, GINS3, GIPC2, GJA1, GJB1, GJB2, GJB3, GJB5, GJB6, GKN1, GKN2, GLB1, GLB1L2, GLIS3, GLRX, GLT8D2, GLTP, GLUL, GM2A, GMPR, GNA11, GNA15, GNAI1, GNAI3, GNAL, GNB2, GNB4, GNE, GNPNAT1, GOLIM4, GOLM1, GOLT1A, GPA33, GPC1, GPC6, GPCPD1, GPNMB, GPR143, GPR157, GPR15LG, GPR160, GPR27, GPR35, GPR87, GPRC5C, GPSM2, GPT2, GPX2, GPX3, GPX8, GRAMD1B, GRHL1, GRHL3, GRN, GRPEL2, GSDMB, GSDMC, GSTA1, GTF3C1, GUCY2C, GYG2, GYS2, H1-0, H2AC7, H4C8, HABP2, HACD3, HACE1, HAPLN1, HBA1, HBB, HCAR3, HEBP1, HECW2, HENMT1, HEPACAM2, HEPH, HES6, HEXB, HGD, HHIP, HIBADH, HILPDA, HINT3, HK1, HKDC1, HLA-DMA, HLA-DQB2, HLF, HMGCS2, HMOX1, HNF4G, HOOK3, HOPX, HORMAD1, HOXA1, HOXA10, HOXA13, HOXA5, HOXB6, HOXB7, HOXC10, HPCAL1, HPGD, HPSE, HRAS, HS3ST3A1, HS3ST6, HS6ST2, HSD11B2, HSD17B10, HSD17B11, HSD17B2, HSD17B6, HSD17B8, HSP90B1, HSPA13, HSPA1A, HSPA2, HSPA4L, HSPB1, HSPB8, HTR2B, HYAL1, HYCC1, ICAM2, ID2, ID3, IER5, IFFO2, IFI27, IFI35, IFI6, IFT172, IGDCC4, IGF2BP3, IGFBP3, IGFBP4, IGFL1, IGK, IGLL5, IGSF11, IKZF2, IL12A, IL13RA1, IL17RB, IL18, IL1A, IL1R2, IL1RN, IL20RB, IL36A, IL36G, IL36RN, IL7, IMPA2, INPP1, INSC, INSM1, INSR, IPCEF1, IQCE, IQGAP2, IRF8, IRX3, ISL1, ITCH, ITGA6, ITGA8, ITLN1, ITM2A, ITM2C, ITPKC, ITPRID2, ITPRIP, IVL, IYD, JAG2, JARID2, JCHAIN, JMJD7, JMJD7-PLA2G4B, JUP, KAT2B, KAZN, KBTBD11, KBTBD12, KCNE2, KCNE3, KCNJ2, KCNJ3, KCNK5, KCNN4, KCNS3, KCTD10, KCTD11, KCTD12, KCTD14, KCTD15, KCTD20, KDELR1, KDELR2, KDELR3, KDM2B, KDM5D, KEAP1, KIF1B, KIF21A, KIF3B, KIFC2, KLB, KLC1, KLC3, KLF2, KLF8, KLHDC8B, KLHL2, KLHL21, KLK10, KLK11, KLK12, KLK13, KLK5, KLK6, KLK7, KLK8, KRT1, KRT13, KRT14, KRT15, KRT16, KRT18, KRT2, KRT20, KRT23, KRT24, KRT31, KRT33A, KRT4, KRT5, KRT6A, KRT6B, KRT78, KRT8, KRT80, LACTB2, LAMB1, LAMP3, LANCL3, LCE3D, LDAF1, LDLRAD3, LDOC1, LEFTY1, LGALS1, LGALS3, LGALS3BP, LGALS4, LGALS7, LGALS9, LHFPL2, LIFR, LIMA1, LIPF, LIPG, LMNB2, LMO2, LNX1, LOC100507221, LOC100652777, LOXL1, LPAR3, LPCAT1, LPIN1, LRG1, LRP11, LRP8, LRRC19, LRRC20, LRRC31, LRRC66, LRRC75A, LTB4R, LTBP1, LUM, LURAP1L, LXN, LY6D, LY6G6C, LY6K, LY75, LYLDT1, LYN, LYNX1, LYPD3, LYPD6B, LYSMD4, LYZ, LZTS3, MAB21L3, MAB21L4, MACROH2A2, MAF, MAFB, MAFF, MAGED1, MAGEE1, MAL, MALL, MALT1, MAN1A1, MANBA, MAP1B, MAP2, MAP2K1, MAP3K1, MAP3K4, MAP3K9, MAPK13, MAPKAPK3, MARCHF5, MARCKSL1, MARK1, MAST4, MATCAP2, MBNL2, MCC, MCM2, MCRIP2, MCU, MDFIC, MDK, ME2, MEAK7, MEIS1, MEP1A, MEP1B, MEST, MET, METAP1, METRNL, MFAP4, MFHAS1, MGAM, MGLL, MGME1, MIA, MIA3, MICAL2, MICALL1, MID1IP1, MID2, MIEF2, MIGA1, MINPP1, MIOS, MISP, MITF, MKNK2, MLEC, MLLT11, MLLT3, MLPH, MMP1, MMP12, MMP7, MOB3B, MOSPD1, MOSPD2, MOXD1, MPC2, MPP7, MPZL2, MRAP2, MRC1, MREG, MS4A8, MSANTD2, MSLN, MSMB, MST1R, MT1F, MT1M, MTERF4, MTF1, MTMR1, MTMR11, MTURN, MUC13, MUC15, MUC17, MUC2, MUC20, MUC4, MUC5AC, MUC5B, MUC6, MUCL3, MXD1, MYADM, MYCL, MYDGF, MYO1A, MYO5C, MYOCD, MYRFL, MYZAP, MZB1, N4BP3, NAA20, NABP1, NAGK, NAMPT, NAP1L2, NAPEPLD, NAT1, NAT2, NBEA, NCEH1, NCF2, NCK1, NCKAP5, NDN, NDNF, NDRG1, NDRG4, NEBL, NECTIN3, NECTIN4, NEDD4L, NEFL, NETO2, NEURL1B, NEXN, NFIB, NHLH2, NHP2, NIBAN1, NIBAN2, NICOL1, NID1, NID2, NIPAL4, NLRX1, NME5, NMU, NMUR2, NOD2, NOL3, NOSTRIN, NPDC1, NPEPPS, NPR3, NQO1, NR0B2, NR1H3, NR1I2, NR2F2, NR3C2, NRTN, NSDHL, NSG1, NT5C2, NT5C3A, NT5E, NTN4, NUAK1, NUCB2, NXN, OASL, OCA2, OCIAD2, ODAM, ODC1, OGFRL1, OLFM4, OLFML3, ONECUT2, OR51E1, OSBPL6, OSTF1, OTC, OVOL1, OXCT1, OXSR1, P2RX4, P2RY1, P2RY14, P2RY2, P3H4, PADI1, PAF1, PAG1, PAIP2B, PAK6, PALD1, PALM2AKAP2, PALMD, PAPSS2, PAQR5, PAQR7, PARD3, PARD6G, PAX9, PBLD, PBX3, PCDH18, PCK1, PCP4L1, PCSK5, PDGFA, PDGFC, PDGFD, PDIA3, PDIA4, PDK4, PDLIM2, PDZK1, PEA15, PERP, PF4, PFKFB3, PFN1, PGC, PGCKA1, PGM2, PGM2L1, PGM3, PHACTR4, PHC1, PHF13, PHGDH, PHLDA1, PHLDA3, PHYH, PI3, PI4K2A, PIAS3, PIERCE2, PIGR, PIGW, PIK3AP1, PIK3C2G, PIK3R3, PIM1, PIP5K1B, PIR, PITPNA, PITX1, PIWIL4, PKDCC, PKIA, PKIB, PKIG, PKP1, PKP2, PLA2G2A, PLAAT1, PLAAT3, PLAAT4, PLAGL1, PLAUR, PLCB4, PLCD1, PLCE1, PLCL2, PLD1, PLEK2, PLEKHA2, PLEKHF1, PLEKHG1, PLEKHH1, PLEKHM1, PLEKHM2, PLEKHS1, PLIN3, PLK2, PLN, PLOD3, PLP1, PLP2, PLPP1, PLPP5, PLS1, PLXDC2, PMAIP1, PMEPA1, PMM1, PNKD, PNLIPRP2, PNLIPRP3, POFUT4, PORCN, POSTN, POU2AF3, PPARG, PPCDC, PPIB, PPL, PPM1H, PPP1R13L, PPP1R14B, PPP1R14C, PPP1R14D, PPP1R1B, PPP1R36, PPP1R3C, PPP1R9A, PPP2R2C, PPP4R1, PRDM1, PRDM16, PRELID2, PRKAB2, PRKACB, PRKAR2B, PRKCH, PRKX, PROCR, PROM1, PROS1, PRR15, PRR15L, PRRC1, PRRG4, PRSS12, PRSS27, PRTFDC1, PRUNE2, PRXL2B, PSMB10, PTER, PTGER2, PTGER4, PTGS1, PTK6, PTN, PTP4A2, PTPN13, PTPRH, PTPRK, PTPRM, PTPRN2, PTPRR, PTPRZ1, PTX3, PXDN, PXMP2, PYGL, RAB15, RAB17, RAB20, RAB24, RAB25, RAB27A, RAB31, RAB38, RAB3B, RAB7B, RABGGTA, RAET1E, RAI2, RANBP9, RARRES1, RARRES2, RASGEF1B, RASGRP1, RASSF10, RASSF5, RASSF6, RASSF9, RBM10, RBM20, RBMS1, RBP7, RCAN2, RDH12, REEP1, REEP4, REG1A, REG3A, REG4, REPS2, RETREG1, RFLNA, RFX6, RGMA, RGS17, RGS2, RGS5, RHBDF2, RHCG, RHOBTB1, RHOBTB3, RHOD, RHOG, RHOU, RHOV, RHPN2, RIPK4, RIT1, RLF, RLIG1, RMND5A, RNASE1, RNASE4, RNASE7, RND3, RNF128, RNF135, RNF169, RNF217, RNF39, RNLS, ROBO1, ROBO2, ROCK2, RORA, RPL17, RPL18A, RPP40, RPS27L, RPS4Y1, RPS6KA1, RPS6KB2, RRAD, RRAGD, RSAD2, RSPH1, RTL8C, RTP4, RYR1, S100A12, S100A14, S100A16, S100A2, S100A3, S100A7, S100A8, S100A9, S1PR5, SACK1A, SACK1C, SACK1D, SACK1E, SACK1G, SAMD13, SAMD8, SAMD9, SAMTOR, SASH1, SBSN, SCCPDH, SCEL, SCG2, SCG5, SCGB2A1, SCGN, SCNN1B, SCOC, SCRIB, SDC1, SDC2, SDR16C5, SDR9C7, SDSL, SEC24C, SEC24D, SEC62, SEL1L3, SELENBP1, SELENOM, SEMA3C, SEMA3F, SEMA4D, SEMA5A, SEPTIN10, SERPINA1, SERPINA3, SERPINB11, SERPINB13, SERPINB2, SERPINB3, SERPINB4, SERPINB9, SERTAD2, SESTD1, SFN, SFT2D2, SFTA2, SGCB, SGCE, SGK2, SGPL1, SH2D1B, SH3BP4, SH3BP5, SH3GL1, SH3KBP1, SH3RF1, SHISA2, SHROOM2, SI, SIGLEC15, SLAIN1, SLC10A3, SLC12A2, SLC12A6, SLC13A4, SLC16A1, SLC16A14, SLC16A4, SLC16A6, SLC16A7, SLC17A5, SLC1A1, SLC1A3, SLC22A15, SLC24A3, SLC25A20, SLC25A43, SLC26A2, SLC26A3, SLC27A6, SLC28A2, SLC2A1, SLC2A10, SLC2A13, SLC30A7, SLC35A3, SLC35D1, SLC37A2, SLC37A3, SLC38A11, SLC39A14, SLC39A2, SLC3A1, SLC40A1, SLC41A2, SLC43A1, SLC44A3, SLC44A4, SLC45A4, SLC46A2, SLC46A3, SLC47A1, SLC4A11, SLC4A4, SLC60A1, SLC61A1, SLC67A1, SLC6A1, SLC6A14, SLC6A20, SLC7A5, SLC7A7, SLC7A9, SLC9A2, SLC9A9, SLCO3A1, SLK, SLPI, SLURP1, SMAD9, SMAGP, SMCO4, SMIM22, SMIM24, SMIM31, SMIM5, SMPD3, SNAI2, SNN, SNRPB, SNX16, SNX31, SOAT1, SORCS2, SORT1, SOSTDC1, SOWAHA, SOWAHC, SOX2, SOX7, SOX9, SP6, SPAG17, SPARC, SPECC1L, SPHK1, SPIN4, SPINK1, SPINK4, SPINK5, SPINK7, SPNS2, SPON1, SPPL2A, SPRED1, SPRR1A, SPRR1B, SPRR2B, SPRR3, SPRY2, SPRY4, SPSB1, SPSB3, SPTLC1, SRD5A1, SRP68, SRPX, SRPX2, SRSF5, SRXN1, SST, SSTR1, ST3GAL1, ST6GALNAC1, ST6GALNAC2, STAR, STARD10, STARD3NL, STEAP2, STEAP4, STIM2, STOX2, STRADB, STS, STXBP6, SULF2, SULT1A1, SULT1A2, SULT1B1, SULT1C2, SULT1E1, SULT2B1, SUSD4, SUSD6, SYBU, SYNGR1, SYNJ2BP, SYNPO2, SYNPO2L, SYT13, SYTL1, SYTL2, TAB3, TAGLN, TBC1D2, TBC1D20, TBC1D30, TBC1D8B, TCEAL3, TCF21, TCF7L2, TCHP, TCIM, TDP2, TENM2, TENM4, TENT5A, TENT5B, TENT5C, TESC, TEX11, TF, TFAP2B, TFAP2C, TFF1, TFF2, TFF3, TFPI2, TGFB1I1, TGFBR2, TGM1, TGM3, TGM5, THAP12, THBD, THSD4, TIAM1, TICAM1, TIFA, TIMP1, TIMP3, TIMP4, TINAG, TINCR, TJP1, TLCD4, TLE3, TLR5, TM4SF20, TM4SF4, TM4SF5, TM7SF2, TM9SF3, TMC4, TMC5, TMCO6, TMED6, TMEM100, TMEM109, TMEM117, TMEM131L, TMEM139, TMEM154, TMEM163, TMEM17, TMEM176A, TMEM176B, TMEM181, TMEM184A, TMEM185A, TMEM200A, TMEM237, TMEM238L, TMEM243, TMEM254, TMEM263, TMEM40, TMEM41A, TMEM47, TMEM65, TMEM79, TMEM80, TMEM87B, TMEM92, TMEM97, TMEM98, TMOD3, TMPRSS11B, TMPRSS11D, TMPRSS11E, TMPRSS3, TMSB4X, TMT1B, TMTC3, TNFAIP2, TNFRSF11A, TNFRSF17, TNFSF12-TNFSF13, TNFSF13, TNIK, TOM1, TOP6BL, TOX, TOX3, TP53AIP1, TP53BP2, TP53I3, TP53INP2, TP53TG3, TPD52, TPD52L1, TPD52L2, TPK1, TPM1, TPRG1, TPSB2, TRHDE, TRIB2, TRIM16, TRIM29, TRIM31, TRIM59, TRIM6, TRIM7, TRIP10, TRIP6, TRPA1, TRPM4, TRPS1, TSLP, TSPAN1, TSPAN12, TSPAN14, TSPAN15, TSPAN3, TSPAN5, TSPAN6, TSPAN8, TTC3, TTC9, TTLL6, TUBA4A, TUBAL3, TUBB6, TUFT1, TULP3, TWIST1, TXNIP, TYMP, TYRP1, UBAC2, UBAP1, UBE2E1, UBE2E2, UBE2F, UBE2G1, UCP2, UGT2A3, UGT2B15, UGT2B17, UGT2B28, UGT8, UHMK1, ULBP2, ULK3, UMAD1, UNC5CL, UNC93A, UNG, UPK1A, UPK1B, UPK3B, UPP1, USH1C, USP6NL, USP9Y, VANGL2, VASN, VASP, VAT1, VAV3, VCAM1, VCAN, VIL1, VILL, VLDLR, VMA22, VNN1, VOPP1, VPS13C, VPS37B, VPS4B, VPS9D1, VSIG1, VSIG10L, VSIG2, VSNL1, VTCN1, WASF1, WDFY2, WDR26, WDR47, WDR91, WFDC1, WFDC5, WFS1, WNK4, WNT2B, WNT4, WNT5A, WWC3, XG, XK, XKRX, XPA, YAP1, YOD1, ZBED2, ZBED3, ZBTB20, ZBTB5, ZC3H8, ZDHHC13, ZFP36, ZFYVE1, ZG16, ZG16B, ZGPAT, ZHX1-C8orf76, ZMYND12, ZNF101, ZNF124, ZNF185, ZNF195, ZNF256, ZNF285, ZNF304, ZNF329, ZNF365, ZNF415, ZNF416, ZNF426, ZNF431, ZNF436, ZNF512B, ZNF606, ZNF652, ZNF662, ZNF750, ZNF813, ZNF83, ZNF879, ZSWIM5, ZYG11A

Column: mmc1.xlsx-Commons_DEGs_Between_EAC_BE-Gene_Symbol
Genes (90): AHR, ALDH9A1, ALOX12, ANXA1, ANXA9, AQP3, ASS1, BMP2, CA12, CALML3, CDA, CEP15, CLCA4, CLIC3, COXFA4L2, CRABP2, CRCT1, CRNN, CRYAB, CSTA, DGKA, DMBT1, ECM1, EFNB2, EVPL, FABP5, FGFBP1, GALNT6, GIPC2, GLTP, GPX3, HK1, HOPX, IFI27, IGK, IMPA2, JMJD7, KLK11, KLK13, KLK7, KRT13, KRT15, KRT24, KRT4, KRT5, KRT6A, LGALS3BP, LGALS7, LY6D, LY75, LYPD3, MAL, MDK, MEST, MSLN, NDRG4, PAK6, PDLIM2, PERP, PITX1, PMM1, PPL, PPP1R3C, PSMB10, PTPRH, PTPRZ1, PYGL, RABGGTA, RHCG, RHOD, RRAD, RTL8C, S100A9, SCEL, SERPINB2, SERPINB3, SERPINB4, SLC46A3, SPRR1A, SPRR1B, SPRR2B, SPRR3, SULT2B1, TCIM, TGM3, TM7SF2, TMEM176B, TRIM16, TRIM31, ZNF365

Column: mmc1.xlsx-DisGeNet_BE_genes-Gene
Genes (443): ABCC5, ACTB, ADAM9, ADIPOQ, ADIPOR1, ADIPOR2, ADRB2, AGO3, AGR2, AGT, AICDA, AKAP12, AKR1B10, AKR1C2, ALDH1A2, AMACR, AMPD1, ANPEP, ANXA1, ANXA10, APC, APEX1, APOB, APOBEC1, APRT, ARID1A, ASCC1, ATM, ATOH1, ATP12A, ATP2A3, ATP4A, AXIN2, AZIN2, B3GAT2, BARX1, BCAR1, BCL2, BCL3, BECN1, BEST2, BEST3, BFAR, BMI1, BMP4, BNC2, BRCA1, BUB1, C9, CAT, CAV1, CCKBR, CCN1, CCNA2, CCND1, CD1A, CD44, CD55, CD80, CDH1, CDH13, CDH17, CDK2, CDK4, CDK9, CDKN2A, CDO1, CDX1, CDX2, CEACAM6, CEP72, CFTR, CHST11, CKAP4, CLDN2, CLDN4, CLDN7, COL1A1, COMMD3-BMI1, CRTC1, CRYZ, CSE1L, CTHRC1, CTNNB1, CTNND1, CTSD, CTSE, CXCL10, CXCL8, CXCR4, CYLD, CYP17A1, CYP26A1, DAD1, DAPK1, DCC, DCLK1, DCTN6, DDC, DECR1, DEFB1, DKK1, DNASE1, DPP4, E2F3, EDN1, EGF, EGFR, EIF2B5, ELANE, ENG, EPC2, EPCAM, EPHB4, ERBB2, ERCC2, ESR1, EYA4, F2R, FABP1, FABP6, FAS, FASLG, FASN, FGF1, FGF2, FGFR2, FH, FHIT, FN1, FNDC3B, FOSL1, FOXA2, FOXA3, FOXF1, FOXP1, FOXP3, FRZB, FUT4, GABPA, GADL1, GAST, GATA6, GDF15, GDF7, GHR, GJC2, GKN1, GNAS, GNL3, GOLM1, GOLPH3, GPBAR1, GPX1, GPX2, GPX3, GPX7, GRB7, GSTK1, GSTM1, GSTM2, GSTO1, GSTP1, GSTT1, GZMB, H2AX, HAS2, HFE, HGD, HGF, HIF1A, HLA-DQA1, HMGB1, HNF1A, HNF4A, HOXB6, HOXB7, HPGD, HPGDS, HPSE, HRAS, HSP90B1, HSPA4, HSPB1, HSPB2, HSPB3, HTR3C, ICAM1, ICAM2, ICAM3, IFI27, IFNA1, IFNA13, IFNG, IFNK, IGF1, IGF1R, IGF2, IGF2BP3, IGFBP3, IGFBP7, IKBIP, IL10, IL12B, IL17A, IL18, IL18RAP, IL1A, IL1B, IL2, IL23R, IL6, INSRR, ITGAE, ITLN1, JAG1, JMJD1C, KCNH2, KEAP1, KLF4, KLF5, KLRC1, KLRC4-KLRK1, KLRK1, KRAS, KRT14, KRT20, KRT5, LEP, LEPR, LGR5, LIAT1, LTA, MAD2L1, MADCAM1, MAL, MAPK8, MARK2, MAX, MCC, MCL1, MDM2, MFAP1, MGMT, MGST1, MICA, MICB, MKI67, MLH1, MMP1, MMP13, MMP2, MMP7, MMP9, MPG, MSH2, MSH5, MSH6, MSI1, MSR1, MSRA, MSX1, MT-CO1, MT-CO2, MTAP, MTHFR, MTR, MUC1, MUC17, MUC2, MUC3A, MUC3B, MUC5AC, MUC5B, MUC6, MXD1, MXI1, MYC, MYO9B, NELL1, NES, NET1, NFE2L2, NFKB1, NME1, NOTCH1, NOTCH2, NOTCH3, NOX5, NQO1, NR1H4, NR1I2, OGG1, OMA1, OR12D3, OR5V1, OXTR, PARP1, PCGF5, PCNA, PDCD1LG2, PDCD4, PGC, PIGA, PIK3CA, PIK3CB, PITX1, PKP1, PMS2, POTEF, POU5F1, POU5F1B, PPARG, PPIE, PROM1, PSMD9, PTGER2, PTGES, PTGS1, PTGS2, PTH, QRSL1, RABEP2, RAD21, RBP1, REG1A, RELA, REN, RFC3, RFX1, RIN2, RMC1, RNF11, RNF121, RNF128, RNF130, RNF139, RNF14, RNF141, RNF24, RNF32, ROCK2, RPE65, RPP21, RPRM, RTRAF, RUNX3, S100A4, S100A7, S100A9, S1PR1, SAFB, SAGE1, SAT1, SCO2, SELENBP1, SFRP1, SFRP2, SHBG, SI, SKI, SKIL, SLC10A2, SLC12A6, SLC2A1, SLC52A2, SLC67A1, SLC9A1, SLCO6A1, SMAD4, SNAI2, SOAT1, SOCS1, SOD1, SOD2, SOX2, SOX9, SPAG11A, SPAG11B, SPARC, SPINK4, SST, STAT3, TAC1, TAS2R13, TBX5, TERT, TFF1, TFF2, TFF3, TFPI2, TGFB1, TGM2, THEMIS, TICAM2, TIMP1, TLR2, TLR4, TLR9, TMED7, TMED7-TICAM2, TMEFF2, TMOD1, TNC, TNF, TNFRSF12A, TNFRSF8, TP53, TP63, TPPP, TREX1, TRIB3, TRIM21, TRIM31, TRIM39, TRIM39-RPP21, TSPAN18, TSPYL2, TYMP, TYMS, UBE2C, UBL5, UVRAG, VCAM1, VDR, VEGFA, VIM, VPS35L, VSIG10L, VTN, WIF1, WNT2, WNT3A, WNT5A, WWOX, XPR1, XRCC1, ZEB1, ZNF217, ZNF569, ZNF682, ZNF793, ZNRD2

Column: mmc1.xlsx-DisGeNet_EAC_genes-Gene
Genes (423): A1CF, ABCC5, ABL1, ACTB, ADIPOQ, ADIPOR1, ADIPOR2, ADRB2, AFAP1, AGR2, AGTR1, AICDA, AKAP12, AKR1A1, AKR1B10, AKR1C2, ALB, ALDH1A2, AMACR, AMPD1, ANXA1, ANXA10, APC, APOB, APOBEC1, APRT, AR, ARF6, ARHGAP24, ARHGEF7, ARID1A, ASCC1, ASIP, ASPA, ASPM, ASS1, ASZ1, ATG5, ATN1, ATP12A, ATP4A, ATR, AURKA, AXL, BARX1, BCAS3, BCL2, BCL3, BECN1, BFAR, BIRC3, BMI1, BMP4, BRAF, BTG3, C3, CALCR, CALR, CASP7, CASP8, CASP9, CAV1, CCK, CCL3, CCL4, CCL5, CCN1, CCND1, CD151, CD24, CD274, CD40, CD55, CDC25B, CDH1, CDH13, CDH17, CDK1, CDK4, CDK8, CDK9, CDKN1A, CDKN2A, CDX2, CEACAM3, CEACAM5, CEACAM7, CEP72, CFTR, CIP2A, CLDN2, CMA1, COLQ, COMMD3-BMI1, CREBBP, CRNKL1, CRP, CRTC1, CRYZ, CTAG1A, CTAG1B, CTHRC1, CTNNB1, CTSB, CTSD, CTSE, CXCL11, CXCL8, CXCR4, CYGB, CYLD, CYP19A1, CYP1A1, DCLK1, DCTN6, DECR1, DKK1, DKK3, DNMT1, DOCK2, EGF, EGFR, EIF4A2, EIF4E, EIF4G1, ELANE, ELMO1, EMX2, ENG, EPC1, EPC2, EPCAM, EPHB2, EPHX1, ERBB2, ERBB3, ERCC1, ERCC2, ERCC4, ESR1, ETV1, ETV4, F11R, F2R, FAS, FASLG, FASN, FGF1, FGF13, FGF2, FHIT, FKBP4, FKBP5, FLT1, FN1, FOXF1, FOXM1, FOXP1, FOXP3, FRZB, FTH1, GAST, GATA4, GATA5, GATA6, GDF15, GDF7, GHRL, GLI1, GOLM1, GPBAR1, GPX7, GSTK1, GSTM1, GSTP1, GSTT1, H2AX, HGD, HGF, HIF1AN, HLA-A, HLA-C, HMGA2, HMGB1, HNF1A, HPGDS, HSPA4, HSPB1, HSPB2, HSPB3, HTR3C, ICAM1, IFI27, IFNG, IGF1, IGF1R, IGFBP2, IGFBP3, IGFBP7, IL17A, IL18, IL1B, IL6, IRF1, ITGA3, ITGA6, JAK2, KCNH2, KDR, KHDRBS2, KLF12, KLF5, KRAS, KRT13, KRT20, KRT7, LEP, LGALS9, LIG4, LIN54, LTA, MAGEA4, MAGEA6, MAGEB6, MAP1LC3B, MAP2K6, MAP3K7, MAPK1, MAPK14, MAPKAPK2, MAX, MCAT, MCL1, MCTS1, MDM2, MEGF8, MET, MFAP1, MGMT, MMP1, MMP11, MMP12, MMP14, MMP2, MMP3, MMP7, MMP9, MPG, MS4A1, MSRA, MSX1, MT-CO1, MT-CO2, MTAP, MTDH, MTHFR, MTOR, MTR, MUC1, MUC2, MUC4, MUC5AC, MUC5B, MUCL1, MUS81, MXD1, MYC, MYO9B, NAT2, NELL1, NFKB1, NOC2L, NOS3, NOX5, NQO1, NQO2, NR1H2, NR1H4, NR2C2, NUDT6, ODC1, OLFM4, OPN1LW, OR12D3, OR5V1, OXTR, PADI4, PAG1, PARP1, PCBP4, PCNA, PDCD1, PDCD1LG2, PDGFRA, PDGFRB, PGR, PIGA, PIK3CA, PIK3CB, PIK3CD, PIK3CG, PITX1, PKP1, PLA2G1B, PLA2G4A, PLB1, PLCE1, PLK1, POLD1, POTEF, PPARG, PRKCZ, PROM1, PSG2, PSMD9, PTEN, PTGER2, PTGER4, PTGES, PTGS1, PTGS2, PTRH2, RAB40B, RAC1, RARA, RBM3, RBM38, RBM43, REG4, RFC3, RMC1, RND3, ROCK2, ROPN1L, RPS6KB1, RRAD, RUNX3, S1PR1, S1PR2, SCO2, SELENBP1, SELENOP, SERPINB3, SERPINB4, SERPINF1, SFRP1, SKI, SLC12A9, SLC16A1, SLC16A3, SLC16A4, SLC2A1, SLC35A2, SLC52A3, SLC6A8, SLCO6A1, SMAD4, SMARCA2, SMTN, SMUG1, SNAI2, SOD2, SOX2, SOX4, SOX9, SPAG11A, SPAG11B, SPARC, SPART, SPP1, SRY, STAT3, STMN1, STS, TAC1, TBX5, TCOF1, TFF1, TGFB1, TGFBI, TICAM2, TIMP1, TIMP3, TLR2, TLR3, TLR4, TMED7, TMED7-TICAM2, TMOD1, TNC, TNF, TNFRSF10A, TNFRSF12A, TNFSF10, TP53, TP73, TPPP, TRIM31, TSC2, TSPAN18, TUBB3, TXNIP, TYMP, TYMS, UBE2C, UBL5, UGT2B17, UGT8, UHRF1, VDR, VEGFA, VIM, VMP1, VSIG10L, VSIR, VTA1, XIAP, XPC, XRCC1, XRCC3, YAP1, YWHAZ, ZNRD2

Column: mmc1.xlsx-DisGeNet_BE_SNPs-Gene
Genes (26): AGO3, ALDH1A2, APOB, BARX1, CDKN2A, CDX1, CDX2, CFTR, CRTC1, DLG5, ERCC2, GDF7, GSTP1, IKBIP, IL23R, MSRA, MTR, NOS2, OGG1, SLC12A6, SLC6A7, SOD2, TMOD1, VPS35L, VSIG10L, XRCC1

Column: mmc1.xlsx-DisGeNet_EAC_SNPs-Gene
Genes (35): ABL1, ALDH1A2, APOB, BARX1, BCL2, CASP7, CASP9, CBS, CDKN2A, CFTR, CRTC1, CYP19A1, ERCC1, ERCC2, FLACC1, FLT1, GDF7, HLA-A, KDR, KHDRBS2, MDM2, MMP14, MSRA, MTHFR, MTR, NOS2, NOS3, PDGFRB, TMOD1, TNF, TNFRSF10A, TP53, TPPP, VSIG10L, XRCC1

Column: mmc1.xlsx-Molecular_Function-Genes
Genes (37): AHR, ALDH9A1, ALOX12, ANXA1, AQP3, ASS1, BMP2, CA12, CDA, CLCA4, CRABP2, CRYAB, DGKA, DMBT1, EFNB2, GLTP, HK1, JMJD7, KLK13, MAL, MDK, PAK6, PDLIM2, PITX1, PMM1, PPP1R3C, PYGL, RABGGTA, RHCG, RHOD, RRAD, S100A9, SULT2B1, TGM3, TM7SF2, TRIM16, TRIM31

Column: mmc1.xlsx-KEGG_Pathway-Genes
Genes (27): AHR, ALDH9A1, ALOX12, AQP3, ASS1, BMP2, CA12, CALML3, CDA, CLCA4, COXFA4L2, CRYAB, DGKA, FABP5, GALNT6, GPX3, HK1, IMPA2, PAK6, PERP, PSMB10, PTPRZ1, PYGL, S100A9, SERPINB2, SULT2B1, TM7SF2

Column: mmc1.xlsx-Transcription_Factors-Transcription_Factor
Genes (168): AR, ARID3A, ARNT, ASCL1, ASCL2, ATF3, BACH1, BCL3, BHLHE40, BRCA1, BRD2, BRD4, CBFB, CBX3, CBX8, CDK8, CDK9, CEBPA, CEBPB, CEBPD, CREB1, CREBBP, CTBP2, CTCF, DDX5, DUX4, E2F1, E2F2, E2F4, E2F6, E2F7, EBF1, EGR1, ELF1, EOMES, EP300, ERG, ESR1, ETS1, ETV1, FLI1, FOS, FOSL1, FOSL2, FOXA1, FOXA2, FOXM1, FOXP1, GABPA, GATA1, GATA3, GRHL2, GRHL3, GTF2I, HDAC1, HDAC2, HIF1A, HNF4A, HNF4G, IRF4, JUN, JUNB, JUND, KDM1A, KDM4C, KDM5B, KLF1, KLF4, KLF5, KLF9, KMT2B, LMNB1, MAFF, MAFK, MAX, MAZ, MED1, MED12, MITF, MXI1, MYC, MYH11, MYOD1, NANOG, NCOR1, NFIC, NFYA, NFYB, NIPBL, NKX2-1, NR2F2, NR3C1, NR5A2, NRF1, NRIP1, OTX2, PBX3, PGR, PHF8, PML, POLR2A, POU5F1, PPARG, RAD21, RARA, RARG, RB1, RBBP5, RCOR1, RELA, REPIN1, REST, RFX5, RNF2, RUNX1, RUNX1T1, RUNX2, RXRA, RYBP, SIN3A, SMAD1, SMAD3, SMAD4, SMARCA4, SMARCB1, SMARCC1, SMARCC2, SMC1A, SMC3, SNAI2, SP1, SP4, SPI1, SRF, STAG1, STAT1, STAT3, SUMO2, SUZ12, TAF1, TAF3, TBL1X, TCF12, TCF21, TCF3, TCF7L2, TEAD4, TFAP2A, TFAP2C, TFAP4, THAP1, TP53, TP63, TP73, TRIM28, USF1, USF2, VDR, WDR5, YY1, ZBTB7A, ZEB1, ZKSCAN1, ZNF143, ZNF217, ZNF263, ZNF384, ZNF92
